Paper: PMC7673239
Source: Rummagene, which extracts columns of genes from supplementary tables. Genes are given as human symbols even where the study used another organism, and not in the table's order.

Column: v1.xml-Table_2-Protein
Genes (5): CCL2, IL6, CCN2, VEGFA, TIMP1

Column: v1.xml-Table_3-Protein
Genes (5): TIMP1, VEGFA, HAVCR1, SPP1, CXCL10
